Paper: PMC12894721
Gene lists read by software from the paper's tables and supplementary files (Rummagene). Names were converted to human gene symbols, whatever the organism studied; row order is not kept.

Column: 41598_2026_35848_MOESM7_ESM.xlsx-Hoja1-SYMBOL
Genes (38): ACLY, ACTR2, ACTR3, ALDOA, CALR, CD9, CFP, CORO1A, CTSC, ENO1, FGL2, G6PD, GAPDH, GOT1, GPI, GSR, HSP90B1, HSPA5, IDH1, ITGB2, LDHA, LDLR, LTA4H, PFKL, PGK1, PNP, PPA1, PPIA, PSMA3, PSMA4, PSMB5, RAB1A, SLA, SLC2A1, SLC2A3, TFRC, TPI1, TUBA4A
